Paper: PMC8493473
Gene lists read by software from the paper's tables and supplementary files (Rummagene). Names were converted to human gene symbols, whatever the organism studied; row order is not kept.

Column: nihms-1693738.nxml--Analytes
Caption: and GM-CSF, when co-cultured in the presence of MDSCs (Fig. 8 a–d and Tables 3–**5**)  Effect of ATRA treatment on MDSC and T coculture production of 27 Innate Cytokines, under differing stimulation combinations (Unstimulated and anti-CD3CD28 beads), measured by Luminex. Data analysed by Mixed Model, LS means and Type III decomposition using Statistica (Quest Software, Elliot Management Group). A p-value less than 0.05 was considered significantIL1bIL1raIL2IL4IL6IL7IL9IL10IL12IL13IL15IL17AFGF basicIFNgMCP1MIP1aPDGF-bbMIP1bTNFaIL5IL8EotaxinG-CSFIP10RANTESGM-CSFVEGF
Genes (14): CCL2 CCL5 CXCL8 IL10 IL13 IL15 IL17A IL2 IL4 IL5 IL6 IL7 IL9 VEGFA
